Paper: PMC11487169
Source: Rummagene, which extracts columns of genes from supplementary tables. Genes are given as human symbols even where the study used another organism, and not in the table's order.

Column: 41467_2024_51981_MOESM6_ESM.xlsx-Data_S3_3XTs-Unnamed_4
Genes (1819): AAAS, ABCA3, ABCB8, ABCC6, ABCF2, ABHD14B, ABHD17B, ABHD18, ABHD5, ABL1, ABL2, ABRAXAS1, ACACA, ACADM, ACAT1, ACBD6, ACLY, ACOT9, ACP2, ACTB, ACTG1, ACTL10, ACTN1, ACTR10, ACTR3, ACTR3B, ACY1, ADAM9, ADAMTS3, ADARB1, ADI1, ADK, ADM, ADNP, ADSL, ADSS1, AGBL1, AGBL3, AGBL5, AGGF1, AGPAT3, AGPAT5, AGPS, AGRN, AGTPBP1, AHCY, AHI1, AIFM1, AIFM2, AIG1, AIMP2, AK2, AK9, AKAP12, AKNAD1, AKT1, ALDOA, ALG2, ALG6, ALKBH5, ALKBH6, ALS2, AMACR, AMDHD1, AMIGO3, ANAPC15, ANAPC16, ANAPC7, ANKMY1, ANKRD10, ANKRD13C, ANKRD16, ANKRD18A, ANKRD29, ANKRD46, ANKRD49, ANKRD54, ANKRD9, ANKS1A, ANKS3, ANKS6, ANTKMT, ANTXR1, ANXA6, AOPEP, AP1B1, AP3M2, AP3S2, AP4M1, API5, APOLD1, APOM, APOO, APRT, APTX, ARAF, ARFRP1, ARHGAP11A, ARHGAP32, ARHGAP35, ARHGDIA, ARHGEF33, ARID1A, ARID1B, ARIH2, ARL15, ARL17B, ARL2, ARL4A, ARL5A, ARL6IP4, ARL6IP6, ARMC6, ARMC8, ARMCX6, ARMH3, ARPC2, ARPC5L, ARPIN, ARPP19, ASAH1, ASB6, ASB8, ASPH, ASPSCR1, ASRGL1, ASXL1, ASXL2, ATAD1, ATF3, ATF7, ATF7-NPFF, ATG7, ATL2, ATL3, ATM, ATP10D, ATP23, ATP2A2, ATP2C1, ATP5F1D, ATP5IF1, ATP5MC2, ATP5MC3, ATP5MF, ATP5MJ, ATP5PD, ATP5PF, ATP6AP2, ATP6V0B, ATP6V1C1, ATP6V1D, ATP6V1E2, ATPAF1, ATPSCKMT, ATRX, ATXN2L, AUNIP, AURKA, AUTS2, AZI2, B3GAT3, B4GALNT1, B4GALT2, B9D1, BACC1, BACE1, BAG4, BAIAP2, BASP1, BBIP1, BBS1, BBS12, BBS7, BCAP29, BCAR1, BCCIP, BCKDK, BCR, BET1, BFAR, BICD1, BLZF1, BMP2K, BMPR1B, BOLA2-SMG1P6, BORCS8, BPGM, BPHL, BPTF, BRAF, BRD3OS, BRD7, BRWD1, BRWD3, BSDC1, BTD, BTF3L4, BUB1B, C11orf71, C12orf57, C14orf119, C14orf93, C15orf40, C15orf61, C17orf58, C19orf12, C19orf25, C1QBP, C1RL, C1orf50, C1orf56, C2orf42, C5orf24, C5orf34, C6orf120, C6orf136, C8orf33, CA13, CACNA2D3, CALD1, CALM1, CALU, CAMK1D, CAMK4, CAMLG, CAMTA2, CAND1, CANX, CAPNS1, CAPRIN1, CARHSP1, CASD1, CBFA2T2, CBR1, CBX2, CBX3, CBX5, CC2D2A, CCAR2, CCDC107, CCDC191, CCDC200, CCDC25, CCDC32, CCDC34, CCDC7, CCDC82, CCDC85C, CCN3, CCNB1, CCNC, CCNE2, CCNG1, CCNO, CCNT2, CCPG1, CCT4, CCZ1, CD164, CD36, CD46, CD55, CD58, CD59, CDC23, CDC42, CDC50A, CDC73, CDCA5, CDK13, CDKL3, CDKN1B, CDKN1C, CDKN2A, CDKN2AIP, CDKN2B, CDR2L, CDV3, CDYL2, CEBPB, CEBPD, CEBPZOS, CENPS, CEP43, CEP57, CEP63, CEP68, CEP70, CEP76, CEP78, CEP89, CERT1, CFD, CFH, CFL1, CGA, CHCHD1, CHCHD7, CHD2, CHD6, CHEK1, CHID1, CHKB, CHRAC1, CHTF8, CHTOP, CHURC1, CIPC, CIRBP, CISD2, CIT, CIZ1, CKAP2, CLIP4, CLN3, CLPP, CLTA, CLVS1, CLYBL, CMC1, CNIH1, CNOT1, CNOT10, CNOT2, CNOT6, CNP, CNPY2, CNPY3, CNRIP1, COA4, COCH, COG8, COL12A1, COL1A1, COL25A1, COL4A6, COL5A1, COL8A1, COMT, COPA, COPE, COPS9, COPZ1, COQ2, COQ4, COX16, COX4I1, COX6B2, COX7A2, COX7C, COXFA4L2, CPAP, CPNE1, CPS1, CPSF6, CPT1A, CRAMP1, CRBN, CREB1, CREB3L2, CREBBP, CREBZF, CREG2, CREM, CROCC, CROT, CRTC1, CRTC3, CSNK1A1, CSNK1E, CSNK2A1, CST3, CSTF3, CSTPP1, CTBP1, CTBS, CTCF, CTDSPL2, CTIF, CTNNB1, CTPS1, CTSB, CUL4A, CUL7, CUL9, CXCL16, CYB561, CYB561A3, CYB5D2, CYCS, CYFIP2, CYP2U1, CYP39A1, CYP4V2, CYREN, CYTH2, DAD1, DAP3, DARS2, DAZAP1, DAZAP2, DBN1, DBNL, DCAF1, DCAF10, DCAF16, DCAF7, DCBLD2, DCP2, DCTN1, DCTN3, DCTN5, DCTPP1, DDIAS, DDX20, DDX3X, DDX49, DEF8, DEGS1, DEK, DELE1, DENND5B, DEPDC4, DESI2, DFFA, DGCR2, DGKE, DGKZ, DHFR, DHFR2, DHPS, DHX30, DHX8, DIDO1, DIP2A, DIPK1A, DKC1, DKK3, DLX2, DLX4, DMAC2L, DNAAF2, DNAJB11, DNAJB6, DNAJC12, DNAJC14, DNAJC21, DNAJC24, DNAJC4, DNASE1L1, DNM2, DOK1, DPH5, DPP3, DPP9, DR1, DTL, DTWD2, DUSP22, DUT, DYNC2LI1, DYNLT1, DYNLT3, DYRK2, E2F3, E2F5, ECI1, EDF1, EED, EEF1A1, EEF1AKMT2, EFCAB14, EFNA4, EGFLAM, EGFR, EGLN1, EGLN3, EHHADH, EID1, EIF1AD, EIF1AX, EIF2A, EIF3A, EIF3M, EIF4A1, EIF4A3, EIF4E, EIF4E2, EIF4ENIF1, EIF4G3, EIF5, EIF5A, ELAC2, ELF3, ELK4, ELOB, ELOF1, ELP3, ELP4, ELP6, EMC1, EMC10, EMC3, EMSY, ENAH, ENG, ENOSF1, ENSA, EOLA1, EOLA2, EPGN, EPHA6, EPHB2, EPM2A, EPPK1, EPS15L1, ERAP1, ERCC1, ERCC6L2, ERCC8, ERI1, ERLIN2, ERN1, ERRFI1, ERV3-1, ESRRG, ETAA1, ETFRF1, EVA1C, EVPL, EXD3, EXOC7, EXOSC4, EYA4, FAABTP, FADD, FADS1, FADS2, FAF1, FAHD1, FAM13A, FAM149B1, FAM162A, FAM168A, FAM177A1, FAM234A, FAM81A, FANCA, FANCB, FANCI, FAS, FAU, FBXL14, FBXL17, FBXL19, FBXL20, FBXL22, FBXO11, FBXO17, FBXO22, FBXO28, FBXO3, FBXO4, FBXO42, FDFT1, FEM1C, FGF2, FGFR1OP2, FIP1L1, FIRRM, FLRT2, FMC1, FMC1-LUC7L2, FNBP1L, FOS, FOXK1, FOXK2, FOXO3, FOXP1, FOXP4, FRRS1, FTCDNL1, FTH1, FTO, FUS, FXR1, FXYD5, FZR1, GABARAP, GABPB1, GALK1, GART, GAS2L1, GATA6, GCAT, GCFC2, GCSH, GDAP2, GGCX, GIPC3, GLRX3, GLS, GLT8D2, GNA13, GNAS, GNB1, GNB5, GNE, GNPNAT1, GOLGA3, GOLGA5, GON7, GOSR2, GPALPP1, GPATCH2L, GPBP1, GPR180, GPRC5C, GPRIN3, GPSM2, GPX1, GPX4, GPX8, GRAMD1A, GRIK2, GRK4, GRK6, GRSF1, GSKIP, GSS, GSTCD, GSTO1, GSTP1, GTF2A1, GTF2A2, GTF2H1, GTF2H2, GTF2H3, GTF2IRD1, GTF2IRD2, GTF2IRD2B, GTF3A, GTPBP3, GUCD1, H2AC21, H2AC6, H2AJ, H2BC11, H3C10, H3C7, H4C2, H4C8, HACD1, HAGH, HAGHL, HAUS2, HAUS4, HAUS7, HBS1L, HDAC4, HDAC6, HDAC8, HDDC3, HDLBP, HEBP1, HECTD1, HECTD2, HECW1, HELQ, HERC2, HERPUD2, HEXB, HIC2, HIGD1A, HIKESHI, HILPDA, HMG20A, HMGB1, HMGB3, HMGN2, HMMR, HNMT, HNRNPA2B1, HNRNPA3, HNRNPC, HNRNPDL, HNRNPF, HNRNPLL, HNRNPR, HNRNPU, HOXB3, HOXC11, HOXD8, HP1BP3, HPDL, HPS3, HS2ST1, HSPA4, HSPA4L, HSPA9, HSPB1, HSPE1, HSPH1, HTATIP2, HYCC1, IARS1, IDH2, IDH3G, IER3IP1, IFT20, IFT43, IFT88, IGF2BP1, IGF2R, IGFBP3, IGFLR1, IKBKE, IL11, IL13RA1, IL1RAP, IMMP2L, INF2, ING1, INO80B, INPP5E, INSIG2, INTS4, INTS6, INTS9, IP6K2, IQGAP3, IQSEC2, IRAK1BP1, IRS1, ISCA2, ISCU, ISY1-RAB43, ITGBL1, ITM2B, ITPRID2, JADE1, JADE2, JAGN1, JMJD6, JPT2, JTB, KAT6A, KAT6B, KAT8, KBTBD2, KCNAB2, KCNC4, KCNU1, KCTD1, KCTD10, KCTD13, KCTD15, KCTD3, KCTD7, KDM2B, KDM5B, KDM5C, KDSR, KGD4, KHDC4, KHSRP, KIAA1549, KICS2, KIF9, KIFAP3, KLHDC1, KLHL21, KLHL24, KLHL28, KMT2E, KNSTRN, KRI1, KRT18, KTI12, KXD1, KYAT1, KYNU, LACTB2, LAMA4, LAMB1, LAMC1, LAMTOR1, LAMTOR2, LAMTOR3, LAMTOR4, LANCL1, LBHD1, LDHA, LEKR1, LENG8, LETMD1, LIAS, LIMK1, LIN7C, LITAF, LLGL2, LMAN2, LMBRD2, LMNA, LMTK3, LOXL1, LPXN, LRFN4, LRP10, LRP3, LRRC27, LRRC41, LRRC8B, LRTOMT, LSM14B, LSM4, LSM5, LSM8, LSS, LTAP1, LTO1, LURAP1L, LY6E, LY6K, LYPLA2, LYSET, MADCAM1, MAFG, MAGED2, MAIP1, MAN1B1, MANEAL, MAP3K8, MAPK8, MAPK9, MAPKAPK2, MAPKBP1, MARCHF9, MASTL, MATK, MAX, MAZ, MBIP, MBLAC2, MBP, MBTPS2, MC1R, MCCC2, MCM3, MCOLN1, MCRIP1, MDFIC, MDH1, ME2, MEAF6, MED11, MED17, MED21, MED23, MED25, MED26, MED4, MED6, MEF2C, MEF2D, MEIS1, MESD, METTL15, METTL17, METTL21A, METTL23, METTL25B, METTL5, METTL6, MFSD11, MFSD12, MFSD8, MGST2, MICOS10, MIEF2, MIF4GD, MIGA1, MISFA, MKLN1, MKNK1, MKRN1, MKRN3, MMADHC, MMP2, MMP24OS, MOCS2, MORC2, MORF4L1, MPHOSPH6, MPHOSPH9, MPRIP, MPZL2, MRE11, MRPL11, MRPL12, MRPL19, MRPL2, MRPL27, MRPL30, MRPL35, MRPL4, MRPL42, MRPL49, MRPL52, MRPL58, MRPL9, MRPS12, MRPS14, MRPS30, MRPS7, MRS2, MSH6, MSL3, MSL3B, MT-CO1, MT-CO2, MT-CYB, MT-ND4, MT-ND5, MT2A, MTA3, MTBP, MTG1, MTHFD1, MTHFD2L, MTHFR, MTHFS, MTPAP, MXI1, MYC, MYCBP, MYL12A, MYL6, MYO19, MYO5B, N4BP2L2, NAA15, NAA50, NAA60, NAA80, NAAA, NADSYN1, NAE1, NAP1L1, NAP1L4, NAPEPLD, NAT14, NAXE, NBR1, NCDN, NCOA5, NCOR1, NCOR2, NDE1, NDFIP1, NDUFA7, NDUFAF3, NDUFB3, NDUFB5, NDUFS1, NDUFS2, NDUFS7, NDUFV2, NDUFV3, NECAB3, NECAP2, NEK9, NETO2, NF1, NFATC1, NFIX, NFKBIB, NFYC, NGRN, NHERF2, NIPBL, NISCH, NKAPD1, NKIRAS1, NKX2-5, NKX3-1, NMD3, NME1, NME2, NME4, NMRK1, NNT, NOL12, NOP58, NOP9, NOPCHAP1, NOTCH3, NPAT, NPC2, NPHP1, NPL, NPM1, NQO1, NR2C1, NR2F1, NR2F2, NRP1, NRP2, NSD2, NSD3, NSL1, NSMCE2, NSMCE4A, NT5C, NT5C3A, NT5DC2, NT5M, NTAQ1, NUCLEOLIN, NUDCD2, NUDT16, NUDT3, NUDT5, NUMBL, NUP160, NUP98, NUTF2, NXNL2, OAS1, ODAD3, ODF2, OGFOD2, OGFOD3, OGFRL1, OGG1, OLA1, OLFM1, OPA1, ORAI2, ORC4, ORMDL2, OSBPL1A, OSBPL5, OSER1, OSMR, OSR2, OSTC, OTUD4, OTULIN, OXNAD1, P2RX4, P3H1, P3H2, P4HA3, PABPC1, PABPC4, PACRGL, PAGR1, PAICS, PALM, PANK2, PAPOLA, PARP2, PAX9, PBRM1, PBX1, PCBD2, PCBP1, PCBP2, PCCB, PCF11, PCGF2, PCGF3, PCID2, PCIF1, PCMT1, PCTP, PCYT1A, PDCD2, PDCD4, PDCD5, PDE10A, PDE12, PDE1A, PDE2A, PDE3A, PDE4D, PDE4DIP, PDHA1, PDK2, PDLIM5, PDS5A, PDSS1, PEDS1-UBE2V1, PERP, PEX11A, PEX13, PEX2, PEX6, PFDN6, PFN2, PGK1, PGLS, PGM3, PGRMC2, PHB2, PHC2, PHETA1, PHF10, PHF19, PHF20L1, PHF3, PHIP, PHKG2, PI4KB, PIAS2, PIGC, PIGX, PIH1D1, PIK3R2, PIP5K1C, PKD2, PKIA, PLA2G12A, PLA2G4A, PLAA, PLAUR, PLCB3, PLD2, PLEC, PLPBP, PLPP3, PLPP5, PLRG1, PLSCR1, PLXND1, PMP22, PMPCA, PMPCB, PMS1, PNISR, PNMT, PNO1, PNPLA4, PNRC1, PODNL1, POFUT3, POLE2, POLR1C, POLR3C, POU6F1, PPA2, PPAN, PPDPF, PPDPFL, PPHLN1, PPIA, PPIB, PPIE, PPIG, PPL, PPM1A, PPM1B, PPP1CC, PPP1R10, PPP1R1C, PPP1R8, PPP2R2A, PPP2R5C, PPP3CB, PPP4C, PRC1, PRDM13, PRDM5, PRELID3A, PREPL, PRKAA1, PRKAR1A, PRKRIP1, PRMT2, PRPF38B, PRPF40A, PRR11, PRR13, PRRC1, PRRC2B, PRRC2C, PRSS21, PRTFDC1, PSMA1, PSMA2, PSMA3, PSMA5, PSMB10, PSMB5, PSMD11, PSMD12, PSMD3, PSPC1, PTCH1, PTEN, PTGR2, PTGR3, PTMA, PTMS, PTOV1, PTPA, PTPN2, PTPRM, PTPRS, PTRH2, PTS, PUDP, PURA, PWWP2A, PXMP2, PYCR1, PYGL, QDPR, R3HDM2, RAB11A, RAB11FIP3, RAB13, RAB28, RAB31, RAB32, RAB3GAP1, RABAC1, RACK1, RAD18, RAD50, RAD51B, RAD51C, RAI14, RANBP1, RAP1A, RAP1GDS1, RAPH1, RASSF1, RAVER1, RB1, RBAK, RBBP6, RBL2, RBM12, RBM15, RBM25, RBM3, RBM39, RBM41, RBM4B, RBM8A, RBSN, RC3H2, RCC1, RCOR3, RDH13, RDM1, RDX, REEP3, RELA, RELT, REPIN1, RFT1, RHOBTB3, RHOC, RHOF, RIBC2, RIDA, RIMKLB, RIMOC1, RIOX2, RIT1, RNASEH1, RNASEH2B, RNASEH2C, RNASEK, RNF111, RNF135, RNF145, RNF146, RNF150, RNF166, RNF187, RNF213, RNF217, RNF34, RNF41, RNFT2, RNPC3, RO60, ROR2, RPE, RPGRIP1L, RPL10, RPL11, RPL13, RPL13A, RPL15, RPL18, RPL18A, RPL22, RPL23, RPL23A, RPL27A, RPL28, RPL29, RPL30, RPL31, RPL34, RPL36, RPL36A, RPL36A-HNRNPH2, RPL37, RPL37A, RPL39, RPL5, RPL7, RPL8, RPN1, RPP14, RPP30, RPRD2, RPS10, RPS11, RPS15A, RPS16, RPS17, RPS18, RPS2, RPS20, RPS21, RPS23, RPS3, RPS3A, RPS5, RPS6KA2, RPS9, RPUSD2, RPUSD3, RRAGA, RRAGB, RSBN1, RSF1, RTL8B, RUFY2, RUNX1, RWDD2B, RXRB, RXYLT1, SACS, SAMD11, SAMHD1, SAR1B, SARAF, SART3, SATB2, SAV1, SCAF11, SCAMP5, SCARB2, SCLY, SCO1, SDC2, SDF4, SDHA, SDHAF2, SEC13, SEC14L1, SEC22A, SEC31A, SECISBP2, SECISBP2L, SELENOH, SELENOK, SELENOS, SELENOT, SENP6, SEPHS1, SEPSECS, SEPTIN6, SEPTIN8, SERBP1, SERF1B, SERF2, SERINC3, SET, SETD4, SETD7, SETD9, SETMAR, SFSWAP, SFXN1, SFXN5, SGCE, SGK3, SGO1, SH2D4A, SH3BGRL3, SH3GLB1, SHISA5, SIGIRR, SIGMAR1, SIKE1, SIN3B, SIX5, SKA2, SKIDA1, SKP1, SLC11A2, SLC12A6, SLC16A14, SLC16A3, SLC19A1, SLC1A3, SLC22A5, SLC25A13, SLC25A23, SLC25A27, SLC25A3, SLC27A4, SLC2A11, SLC30A9, SLC33A1, SLC35A2, SLC35B3, SLC35D2, SLC35E1, SLC35E2B, SLC35F2, SLC35H1, SLC38A10, SLC39A13, SLC39A3, SLC39A8, SLC48A1, SLC50A1, SLC6A15, SLC71A2, SLC75A1, SLC9A8, SLC9B2, SLCO3A1, SLF2, SLFN5, SLIRP, SLITRK4, SLTM, SMAD6, SMAP1, SMARCA4, SMARCC2, SMARCE1, SMC2, SMIM12, SMIM7, SMN1, SMUG1, SNAPC3, SNAPC5, SNCA, SNRPD1, SNRPD2, SNRPF, SNRPN, SNUPN, SNW1, SNX12, SNX14, SNX24, SNX6, SOCS2, SOD2, SOS2, SP100, SP110, SPAG16, SPAG9, SPART, SPC24, SPCS2, SPDL1, SPECC1L, SPG21, SPHK2, SPIN3, SPOCK3, SPRED2, SPRTN, SPTAN1, SQSTM1, SRP14, SRP19, SRP9, SRSF10, SRSF11, SRSF3, SSBP1, SSR1, SSR3, ST3GAL1, ST3GAL4, ST6GALNAC6, ST7L, STAG2, STAMBP, STARD3NL, STARD7, STAT1, STAT4, STAU2, STIMATE, STK16, STKLD1, STMP1, STOML2, STRADB, STT3A, STX17, STX1B, STX4, STXBP1, SUMF2, SUMO1, SUMO2, SUN1, SUPT3H, SYNCRIP, SYNGR2, SYNJ2, SYNPO, TADA2B, TADA3, TAF1A, TAF4, TAF8, TAMM41, TANK, TAOK2, TARDBP, TASOR, TATDN1, TATDN2, TAX1BP1, TBC1D16, TBC1D24, TBC1D9B, TBCA, TBL1XR1, TBL2, TCEA2, TCF19, TCF3, TCHP, TCIM, TDP1, TEDC2, TEN1, TENT4B, TERF2, TET3, TEX30, TFB1M, TFPI2, TGFB1I1, TGOLN2, THEM4, THYN1, TIA1, TIGD1, TIGD6, TIMM10B, TIMM13, TIMM23B, TIMP2, TINF2, TIPRL, TK1, TK2, TKFC, TKT, TLCD1, TLE1, TLE6, TLL1, TLR1, TM2D2, TM4SF1, TM9SF1, TM9SF2, TMA16, TMBIM4, TMED2, TMED4, TMED5, TMEM116, TMEM127, TMEM138, TMEM147, TMEM161B, TMEM177, TMEM185A, TMEM192, TMEM201, TMEM223, TMEM250, TMEM256, TMEM263, TMEM267, TMEM41B, TMEM47, TMEM53, TMEM68, TMF1, TMSB4X, TMTC4, TMUB1, TNIP1, TNRC18, TOLLIP, TOM1L1, TOMM5, TOR1B, TP53, TP53I3, TP53RK, TPCN1, TPI1, TPM3, TPT1, TRAP1, TRAPPC2L, TRAPPC9, TREX2, TRIM14, TRIM16, TRIM24, TRIM37, TRIM4, TRIM65, TRIM66, TRIM7, TRIO, TRIOBP, TRIP10, TRMT13, TRMT1L, TRNAU1AP, TROAP, TRUB1, TSC1, TSC22D1, TSEN15, TSEN34, TSLIG3A, TSR1, TTC13, TTC14, TTLL11, TUBB6, TUBGCP3, TUT7, TXLNG, TXNDC17, TXNDC9, TXNL4A, TXNL4B, TXNRD3, TYSND1, UBA2, UBA3, UBA52, UBB, UBC, UBE2D4, UBE2E2, UBE2F, UBE2G2, UBE2K, UBE2N, UBE2V2, UBE3B, UBE4B, UBR4, UBTF, UCHL5, UCP2, ULK1, UNC119B, UNC5D, UNK, UPF3A, UQCC1, UQCC6, UQCRB, URI1, USF2, USP13, USP31, USP36, USP40, USP45, USP46, USP48, VAMP1, VAMP2, VAMP8, VCF2, VDAC1, VEGFA, VEZT, VIRMA, VMA21, VPS13D, VPS33A, VPS37A, VPS45, VWA5A, VWA8, WASHC2A, WASHC2C, WDFY1, WDR20, WDR33, WDR4, WDR53, WDR59, WDR76, WDR77, WIPF1, WIPF2, WIZ, WNT5A, WNT9A, WRN, WRNIP1, WSB1, WSB2, WTAP, XBP1, XPC, XPNPEP3, XPO1, XRN1, YARS1, YBX1, YIF1B, YIPF5, YTHDC1, YWHAE, YWHAZ, YY1, YY1AP1, ZBED3, ZBTB1, ZBTB25, ZBTB35, ZBTB44, ZC3HAV1, ZCCHC14, ZDBF2, ZEB2, ZFAND1, ZFAND2A, ZFAND2B, ZFP91, ZFPL1, ZFTRAF1, ZHX3, ZKSCAN1, ZNF107, ZNF124, ZNF2, ZNF200, ZNF207, ZNF219, ZNF226, ZNF248, ZNF250, ZNF251, ZNF275, ZNF276, ZNF280D, ZNF286A, ZNF292, ZNF317, ZNF318, ZNF326, ZNF33A, ZNF346, ZNF414, ZNF451, ZNF48, ZNF490, ZNF507, ZNF580, ZNF587, ZNF594, ZNF628, ZNF695, ZNF706, ZNF714, ZNF721, ZNF74, ZNF740, ZNF768, ZNF776, ZNF780A, ZNF789, ZNF84, ZNF875, ZNG1A, ZNG1B, ZNG1E, ZSCAN12, ZSCAN32, ZWINT, ZXDC

Column: 41467_2024_51981_MOESM7_ESM.xlsx-Data_S4_mono-exon_3XTs-Unnamed_4
Genes (41): AGPAT5, ATP23, C15orf40, CCDC7, CPSF6, DCAF10, DGCR2, DKC1, DNASE1L1, EGLN3, EIF3A, ELP4, EXOSC4, FBXO42, FIP1L1, HDAC4, HDDC3, HPDL, ING1, INPP5E, LETMD1, MAGED2, NMRK1, NUDCD2, ORC4, PDE4D, PHF3, PURA, RWDD2B, SEC31A, SET, TADA2B, TBC1D9B, TCEA2, TFB1M, TMA16, TRIM65, TXNL4A, UBR4, UNK, USP45

Column: 41467_2024_51981_MOESM8_ESM.xlsx-Data_S5_multi-exon_3XTs-Unnamed_4
Genes (16): CREM, FOXK2, HECTD2, HECW1, KCTD13, MBTPS2, MCM3, ODF2, PPP1R10, RBBP6, RPL23A, RPL31, SPRED2, TADA3, TAF8, ZBTB44

Column: 41467_2024_51981_MOESM13_ESM.xlsx-Data_S10_siRNA-Supplementary_Data_10_siRNAs
Genes (9): DIS3, EXOSC5, PABPN1, PCBP2, RBM7, TENT4B, ZCCHC7, ZCCHC8, ZFC3H1

Column: 41467_2024_51981_MOESM16_ESM.xlsx-Fig_S1k-target_RNA
Genes (5): ATP23, HECTD2, KCTD13, SPRED2, USP45
